Gene lists read by software from the paper's tables and supplementary files (Rummagene). Names were converted to human gene symbols, whatever the organism studied; row order is not kept.

Genes (12): ADH7 ALDH1A1 CDH1 CLDN1 DSG1 FABP5 GUSB KRT12 KRT13 KRT3 PAX6 TP63
Column: jcm-14-01456.nxml-Table_2-Name

Genes (8): ADH7 ALDH1A1 DSG1 FABP5 KRT12 KRT13 KRT3 PAX6
Column: jcm-14-01456.nxml-Table_4-Unnamed_0

Paper: PMC11900124
